Source: Rummagene, which extracts columns of genes from supplementary tables. Genes are given as human symbols even where the study used another organism, and not in the table's order.

Genes (9): ATM, CDKN2A, EGFR, FBXW7, IDH2, KRAS, PTEN, TP53, VHL
Column: oncotarget-08-87221-s005.xlsx-cfDNA_Tumour-Unnamed_4
Caption: metastatic non-resectable PDAC had matching primary tumour tissue. The tissue was analysed by tNGS (**Supplementary Table 4**)

Genes (6): JAK2, KDR, KIT, KRAS, PDGFRA, STK11
Column: oncotarget-08-87221-s003.xlsx-cfDNA-Unnamed_3
Caption: patient, multiple mutations were detected (in STK11, PDGFRA, KIT and KDR) suggesting genomic instability (**Supplementary Table 2**)

Genes (12): ATM, CDKN2A, EGFR, FBXW7, GNAS, IDH2, KRAS, PTEN, PTPN11, RB1, TP53, VHL
Column: oncotarget-08-87221-s006.xlsx-Tumour-Unnamed_4
Caption: by tNGS as it was below the limit of detection for the panel (see **Supplementary Table 5**)

Paper: PMC5675628
